Paper: PMC11425146
Source: Rummagene, which extracts columns of genes from supplementary tables. Genes are given as human symbols even where the study used another organism, and not in the table's order.

Column: jamanetwopen-e2435901.nxml-Table_3-Variant; jamanetwopen-e2435901.nxml-Table_4-Variant
Genes (5): BRCA2, BRCA1, CHEK2, PALB2, ATM
